Paper: PMC9821421
Gene lists read by software from the paper's tables and supplementary files (Rummagene). Names were converted to human gene symbols, whatever the organism studied; row order is not kept.

Column: pone.0279932.s007.xlsx-S5_Table-Unnamed_9; pone.0279932.s006.xlsx-S5_Table-Unnamed_9
Caption: Four published GWAS of VAT have detected genome-wide significant associations [16, 18–20] (**S5 Table**)  Replication in the Multiethnic Cohort-Adiposity Phenotype Study (MEC-APS) of previously novel significant (P<5x10-8) variant associations with visceral adipose tissue and the ratio of visceral adipose tissue to subcutaneous adipose tissue.(XLSX)  Click here for additional data file
Genes (61): ADGRB2, ADH1B, ARHGEF3, B3GAT1, BNC2, C12orf42, CADPS, CRTAC1, DAPL1, DPYD, DUSP6, ENTPD6, ERBB4, GADD45G, GLIS3, GPR158, GRAMD2B, HEG1, HIVEP2, HIVEP3, HTR1F, HTT, KCNB2, KCNH5, LCORL, LINGO1, LYPLA1, MAML3, MDGA2, MPPED2, NAALAD2, NFIL3, NLGN1, NRXN1, NSUN3, PHF2, PKHD1, PRMT6, PURG, RREB1, RSU1, RTN4RL1, SEC24C, SLC6A4, SLIT2, SNAPC3, SPHKAP, SRFBP1, SSBP2, SYT14, TEX29, THNSL2, TMEM18, TNRC6A, TRPS1, TTC12, UBE2E2, UBQLN4, ULK4, WSCD2, ZBTB7A
